Paper: PMC5618605
Gene lists read by software from the paper's tables and supplementary files (Rummagene). Names were converted to human gene symbols, whatever the organism studied; row order is not kept.

Column: ijms-18-01956.nxml--Transcript_Name
Caption: CENP-F, BUB1, BUB1B, CDK1, CDC20, and MAD2L1 was upregulated upon Btf and/or TRAP150 depletion (**Table 1**)  Affymetrix HumanExon10ST Array results for differentially expressed major chromosomal passenger genes after Btf and TRAP150 depletionFold ChangeAURK-BCENP-ECENP-FBUB1BUB1BCDK1CDC-20MAD2L1
Genes (5): BUB1B, MAD2L1, CDK1, BUB1, CENPE
